Source: Rummagene, which extracts columns of genes from supplementary tables. Genes are given as human symbols even where the study used another organism, and not in the table's order.

Genes (8): BMP4 GATA2 MEF2C MIXL1 POU5F1 RPS29 SOX2 TNNT2
Column: metabolites-13-01086.nxml--Gene
Caption: Supermix (BioRad, Hercules, CA, USA #1725121) on a BioRad Maestro using primers displayed in **Table 1**  Reverse and forward primer sequences for RT-PCRMEF2CNKX 2.5TNNT2RPS29GATA2BMP4OCT4SOX2MIXL1

Paper: PMC10608731
